Paper: PMC6123426
Gene lists read by software from the paper's tables and supplementary files (Rummagene). Names were converted to human gene symbols, whatever the organism studied; row order is not kept.

Column: 41598_2018_29496_MOESM6_ESM.xlsx-unique_CP_genes-Symbol
Caption: Supplementary Table 5
Genes (820): A1BG A2ML1 ABCA12 ABCA13 ABCA6 ABCC6 ABI3 ACAP1 ACE2 ACKR4 ACOT11 ACOX2 ACP3 ACP5 ACSL5 ACTG2 ACTR3C ACTRT3 ADAM32 ADAMTS14 ADAMTSL4 ADGB ADGRE5 ADH1B ADTRP AGPAT2 AGR2 AGR3 AGTR1 AIPL1 AK8 AKR7A3 ALDH1A2 ALDH3B1 ALOX12 ALOX5 ALOX5AP ALPK2 ALX1 ANKDD1B ANKK1 ANKRD33 ANKRD53 ANKRD66 ANKRD9 ANKUB1 ANXA9 AOAH AOC3 APOBEC3B APOBEC3C APOBEC3D APOBEC3F APOBEC3G APOBEC4 APOBR APOL1 APOL3 APOL6 AQP3 ARHGAP25 ARHGAP30 ARHGAP8 ARHGAP9 ARSI ARSL ART3 ART5 ARTN ASB9 ASPA ASPG ATP13A5 ATP2A1 ATP4B B3GNT7 B3GNT9 BAIAP2L2 BARX2 BCL3 BCO1 BHMT2 BIRC3 BIRC7 BLNK BPIFB4 BST1 BST2 BTBD19 BTC BTK C10orf143 C10orf67 C11orf16 C11orf97 C14orf180 C14orf39 C16orf86 C16orf95 C19orf18 C19orf81 C1QTNF7 C1orf141 C1orf162 C1orf87 C22orf15 C3AR1 C5AR1 C6 C6orf163 C6orf58 C9orf43 CA4 CA9 CACNA1F CACNA2D4 CACNG1 CACNG6 CALHM5 CAPN12 CARD6 CASP12 CASP4 CASP8 CATIP CATSPERD CATSPERE CAVIN3 CBLN3 CCDC102A CCDC141 CCDC175 CCDC178 CCDC190 CCDC33 CCDC60 CCDC68 CCDC69 CCDC78 CCDC89 CCKAR CCL13 CCL14 CCL2 CCL3 CCN4 CCNO CCR1 CD163 CD164L2 CD180 CD1D CD200R1 CD209 CD22 CD28 CD37 CD40 CD69 CD7 CD86 CDC42BPG CDC42EP5 CDCP1 CDHR4 CDHR5 CDNF CEBPB CEBPD CETP CFAP100 CFAP107 CFAP119 CFAP141 CFAP144 CFAP157 CFAP161 CFAP276 CFAP299 CFAP73 CFAP77 CFAP92 CFAP95 CFAP96 CFAP99 CFD CFP CFTR CHMP4C CIB4 CIBAR2 CIMAP1B CIMIP1 CIMIP2B CIMIP2C CIMIP5 CIMIP6 CKMT2 CLCNKA CLCNKB CLDN16 CLDN18 CLDN19 CLDN2 CLDN3 CLDN4 CLEC18C CLEC1A CLEC2B CLTRN CMKLR1 CMTM7 CMTM8 CNN1 COL17A1 COLEC10 COLEC11 COPZ2 CORIN COX4I2 COX6B2 CPA2 CPM CPZ CR1 CRACDL CRACR2B CRIP1 CRISP2 CRYGS CSF2RA CSF2RB CTAGE8 CTCFL CTF1 CXCL1 CXCL16 CXCL2 CYP2J2 CYP2W1 CYSLTR1 CYSRT1 CYTH4 CYTL1 DAPL1 DCDC1 DCDC2B DCST2 DEF6 DENND2C DENND2D DES DEUP1 DHRS2 DHX58 DMGDH DMRT1 DMRTC1 DMRTC1B DNAAF6 DNAAF8 DNAH3 DNAI2 DNAJB13 DNASE1L3 DOK2 DOK7 DPEP2 DRAM1 DRC12 DRC5 DYDC1 DYNLRB2 DYNLT4 ECSCR EDAR EDN2 EFCAB10 EGR2 ELF4 EPHA1 EPHX3 EPHX4 EPSTI1 ERLN ERMN ERP27 ERVMER34-1 ESM1 ESPNL ESRP2 EVA1A EVA1B EVPL EXOC3L1 EXOC3L2 F10 F5 F7 FABP4 FAM153A FAM162B FAM180B FAM221B FAM227B FBP2 FBXL13 FBXW10 FCMR FER1L5 FERMT3 FGD2 FGF16 FGL1 FHIP1A FLACC1 FMO1 FMO4 FMOD FNDC11 FOSB FOXD2 FOXL1 FOXL2NB FOXS1 FRK FUOM FXYD3 FXYD5 GAB3 GALNT5 GAS2L2 GATA6 GBGT1 GBP1 GBP2 GBP3 GDF15 GDF5 GIMAP1 GIMAP1-GIMAP5 GIMAP2 GIMAP5 GIMAP7 GIPC2 GIPR GJB7 GLIS1 GLUD2 GLYATL1 GNA15 GPA33 GPBAR1 GPIHBP1 GPR135 GPR143 GPR146 GPR160 GPR183 GPR35 GPR52 GRAMD2A GRB7 GRIN3B GRP GRPR GSC GSDMD GSTA3 GSTT2 GTF2A1L GXYLT2 GYPB HAAO HACD4 HFE HIC1 HK3 HLA-DMA HLA-DMB HLA-DPA1 HLA-DQB1 HLA-DRA HLA-DRB5 HLX HMGCS2 HORMAD2 HRC HRCT1 HRH2 HSBP1L1 HSD17B2 HSPA6 HSPB6 HSPB7 ICAM1 ICAM3 ICOSLG IFI30 IFI35 IHH IHO1 IKBKE IL15 IL1A IL1R1 IL1RAPL2 IL32 IL3RA INCA1 INS-IGF2 IP6K3 IRAG2 ISM2 ITGAM ITIH3 KAZALD1 KCNE1 KCNE2 KCNK13 KCNK15 KCNQ1 KCTD14 KDELR3 KIAA0040 KIAA2012 KIF19 KIF6 KLF1 KLHDC7A KLHL6 KLKB1 KRT1 KRT17 KRT5 LARGE2 LAT2 LAYN LBHD1 LCA5L LCP2 LDB3 LDHD LDLRAD2 LEFTY2 LEKR1 LIF LILRB4 LILRB5 LIM2 LIMS3 LLGL2 LMNTD1 LMNTD2 LMOD1 LOXHD1 LOXL4 LPAR5 LRIT2 LRRC18 LRRC43 LRRC71 LRRIQ3 LSP1 LST1 LY75 LY86 LY96 LYL1 LYPD3 M1AP MAB21L4 MALL MAP3K15 MARCHF10 MARCO MARVELD2 MARVELD3 MAT1A MB MCIDAS MCTP2 MEF2B MEOX1 MEOX2 METTL27 MFRP MICAL2 MILR1 MLKL MMP1 MMP21 MNDA MRGPRF MRLN MS4A4A MS4A6A MS4A8 MSLN MSR1 MTMR8 MUC12 MUC5B MUSK MYCBPAP MYH7B MYL4 MYLK4 MYO3B MYOCD MYZAP NAALADL1 NCF2 NCF4 NCMAP NEURL2 NFATC1 NFE2 NHLRC4 NLRP1 NMI NPR1 NR1H4 NRN1L NRROS NTF3 NUDT17 NUDT8 NUP210L NUPR1 NXF2 NXF2B OAS1 OAS2 OIT3 OSR1 OXER1 OXGR1 P2RX6 P4HA3 PAMR1 PARVG PCARE PEAK3 PEBP4 PEX11G PF4 PIK3CG PLA1A PLA2G5 PLAAT4 PLAC8 PLAC9 PLAU PLB1 PLD4 PLEKHF1 PLN POMC PON3 POPDC2 POU2AF1 POU2AF3 POU5F1B PPDPFL PPP1R13L PPP1R3G PPP1R42 PRAM1 PRAP1 PRDM1 PRICKLE3 PRR18 PRR22 PRRG4 PRSS50 PRSS8 PSMB8 PSTPIP1 PTGER2 PTGS2 PTH1R PTHLH PTPN6 PTPRCAP PXDNL PYCARD PYGM RAB17 RAB20 RAB37 RAB38 RAB40A RARRES1 RASGRP4 RASL11A RASSF6 RBP7 RBPMS2 RDH5 RELB REM1 RERGL RGL3 RGR RGS9BP RHAG RHBDF2 RHOD RHOH RIIAD1 RILP RIN1 RIN3 RIPPLY3 RLN2 RNASE6 RNF224 ROM1 ROPN1L RPGRIP1 RPH3AL RRAD RSPH10B RSPH10B2 RSPH14 S100A4 S100A8 S100A9 SACK1B SASH3 SCARA5 SCT SEC14L5 SELE SELL SELP SERPINA1 SERPINA5 SERPIND1 SFRP5 SFTPD SH2D4A SH3RF2 SH3TC1 SIGLEC1 SIX1 SKAP1 SLC13A2 SLC14A1 SLC16A5 SLC16A8 SLC17A9 SLC1A7 SLC22A8 SLC28A3 SLC35G1 SLC38A11 SLC38A4 SLC39A4 SLC43A1 SLC47A2 SLC49A3 SLC51B SLC5A5 SLC6A16 SLCO1B3 SLFN12 SMAGP SMIM1 SMIM5 SMPDL3B SNAI1 SNTG2 SNX31 SOD3 SOST SOX17 SOX18 SP140L SPAG4 SPATA4 SPATS1 SPIN2A SPTLC3 SQOR SRPX2 SRY SSC4D SSC5D ST6GALNAC2 STAP2 STARD5 STEAP1 STEAP1B STMND1 STOML3 STX11 SUGCT SULT1A2 SVOPL SYCP1 SYNE3 SYT8 SYTL1 SYTL3 TACR3 TACSTD2 TAF7L TAPBPL TBL1Y TBX15 TBX2 TBX4 TBXAS1 TCF15 TCF21 TCP11X2 TDRD10 TEC TEKT3 TEKT4 TESC TESK2 TEX11 TEX26 TFCP2L1 TFEB TFEC TFPI2 THEMIS2 TIMD4 TINAGL1 TIPE2 TJP3 TLCD1 TLDC2 TLR3 TLR5 TLR6 TM6SF2 TMC5 TMC6 TMCO4 TMEM106A TMEM125 TMEM144 TMEM190 TMEM200B TMEM255B TMEM26 TMEM273 TMEM37 TMEM45B TMEM52 TMEM72 TMIGD3 TMPRSS2 TMPRSS7 TMT1B TNFRSF10C TNFRSF11A TNFRSF12A TNFRSF6B TNFSF10 TNFSF8 TNN TNNC1 TNNI3 TNNT3 TOGARAM2 TOR4A TRABD2B TRADD TREM1 TRIM34 TRIM38 TRPV4 TSGA10 TSPAN10 TSPAN19 TSPEAR TSTD3P TTC16 TTC22 TTC23L TTLL10 TTLL6 TTLL9 TUBA4B TULP1 TWIST1 TYMP TYR TYRP1 UAP1L1 UBAP1L UGT2A1 UGT3A2 UNC13D UNC93B1 USH2A USHBP1 VAV1 VEGFD VSIG8 VWA3B WAS WDFY4 WDR38 WDR93 WFIKKN1 WNK4 WNT9A ZC3H12D ZCWPW2 ZDHHC24 ZMYND12 ZNF600 ZNF837

Column: 41598_2018_29496_MOESM7_ESM.xlsx-sex-differences_7_5-13pcw-Symbol
Caption: Supplementary Table 6
Genes (102): ABCA4 ACYP2 ADAMTSL3 ADGRG2 AHSP ALAS2 ANOS1 ARID1A ARSD C1QTNF5 C22orf39 CA5B CD101 CD99 CDHR1 CPVL CRTAC1 CXCL14 CYP27A1 DCLRE1B DDX3X DDX3Y DGKG DLG5 DLK1 DND1 DYDC2 EBPL ECRG4 EIF1AX EIF1AY FARP2 FXYD1 GDA GEMIN8 GOLGA6L10 GPR158 GYG2 HBB HDAC8 HEBP2 HOATZ HSP90B1 KDM5C KDM5D KDM6A LOC389831 LRRC37A LRRC37A2 N4BP2L1 NAIP NDST1 NLGN4Y NUTM2A NUTM2D OFD1 P3H2 PCDH11Y PCSK1 PDZD7 PIN4 PNPLA4 PPIL3 PTGR2 PTPRK PUDP RASL11B RGS1 RPS4X RPS4Y1 SCGN SELENOK SERF1A SERF1B SH3GL3 SH3PXD2B SLC35E2B SLC66A3 SMN1 SMN2 SNX19 SPAG16 SPRY1 ST3GAL6 TBCA TGFBRAP1 TMOD1 TMSB4Y TRAPPC2 TRIM58 TRIM68 TSPAN3 USP9Y UTY WASHC2C XBP1 ZBED1 ZFAND1 ZFX ZFY ZNF77 ZRSR2
